Gene lists read by software from the paper's tables and supplementary files (Rummagene). Names were converted to human gene symbols, whatever the organism studied; row order is not kept.

Genes (12): ANXA6, DNAJB1, HK2, HNRNPA1, MAVS, SERINC1, SERPINE1, TBK1, TRAF2, TRAF5, TRIM25, ZDHHC5
Column: TEMI_A_2502007_SM1039.xlsx-71971745325140-Symbol; TEMI_A_2502007_SM1039.xlsx-71971745325140-id

Paper: PMC12093801
